Paper: PMC8474453
Gene lists read by software from the paper's tables and supplementary files (Rummagene). Names were converted to human gene symbols, whatever the organism studied; row order is not kept.

Column: mmc7.xlsx-Sheet0-Gene_Symbol
Caption: Multimedia component 7
Genes (111): ACTN1, ADGRE2, AGER, AIMP1, ALOX5, AQP9, ARAP3, ARHGAP25, ARRB2, C5AR1, C5AR2, CCR1, CCR3, CCR6, CD28, CD69, CEACAM1, CLU, COL4A3, CSF2RA, CSF3R, CXCL16, CXCL8, CXCR1, CXCR2, DAPK2, DEK, DYSF, EPHB1, FCER1G, FCGR2A, FGR, FLOT1, FPR1, GNAI2, GNAZ, GNB2, GPR183, GPSM3, GSN, HCAR2, HCK, HCLS1, HMGB1, HMGB2, HP, HRH2, ICAM1, IL1B, IL1R1, IL23A, ITGA4, ITGA6, ITGAV, ITGB1, JAML, LCN2, LGALS9, LILRB3, LITAF, LPAR2, LSP1, LTB4R, MAP3K1, MAPK3, MMP9, MPP1, MT-ND1, MYO1F, NINJ1, NLRP12, NRCAM, NUS1, OSM, PAK1, PF4, PLAUR, PRKCD, PRNP, PROK2, PTAFR, PTPN11, PTPN6, PTPRO, RAC1, RAC2, RASGRP4, RELB, RHOG, S100A9, SCN1B, SELL, SELP, SELPLG, SERPINA1, SGPP1, SLAMF8, SLPI, SOCS3, SPI1, STAP1, STAT3, TGFB1, TNFRSF1A, TNFSF14, TREM1, TREML2, TRIB1, TYMP, WAS, WASL

Column: mmc9.xlsx-Sheet0-Genes_in_the_EIF2_Signaling_network_fold_changes
Caption: Multimedia component 9
Genes (166): ACTA2, ACTB, AGO1, AGO2, AGO3, AGO4, AKT1, AKT2, AKT3, ATF3, ATF5, BCL2, CDK11A, EIF1, EIF1AX, EIF1AY, EIF2A, EIF2AK1, EIF2AK2, EIF2AK3, EIF2AK4, EIF2B1, EIF2B2, EIF2B4, EIF2B5, EIF2S1, EIF2S2, EIF2S3, EIF3A, EIF3B, EIF3C, EIF3E, EIF3G, EIF3H, EIF3I, EIF3J, EIF3K, EIF3L, EIF3M, EIF4A1, EIF4A2, EIF4A3, EIF4E, EIF4G1, EIF4G2, EIF4G3, EIF5, EIF5B, FAU, GRB2, GSK3B, HNRNPA1, HRAS, HSPA5, INSR, KRAS, MAP2K1, MAP2K2, MAPK3, MYC, MYCN, NRAS, PABPC1, PAIP1, PDPK1, PIK3C2A, PIK3C2B, PIK3C3, PIK3CA, PIK3CD, PIK3CG, PIK3R1, PIK3R2, PIK3R4, PIK3R5, PIK3R6, PPP1CA, PPP1CB, PPP1CC, PPP1R15A, PTBP1, RAF1, RALA, RALB, RAP1A, RAP1B, RAP2A, RAP2B, RPL10A, RPL11, RPL12, RPL13A, RPL14, RPL15, RPL17, RPL19, RPL21, RPL22, RPL22L1, RPL23, RPL24, RPL26, RPL26L1, RPL27, RPL27A, RPL28, RPL3, RPL30, RPL31, RPL32, RPL34, RPL35, RPL35A, RPL36A, RPL36AL, RPL37, RPL39, RPL39L, RPL3L, RPL4, RPL41, RPL5, RPL6, RPL7, RPL7A, RPL7L1, RPL9, RPLP0, RPLP2, RPS10, RPS12, RPS13, RPS14, RPS15, RPS15A, RPS16, RPS17, RPS18, RPS20, RPS21, RPS23, RPS24, RPS25, RPS27, RPS27A, RPS27L, RPS29, RPS3, RPS3A, RPS4X, RPS4Y1, RPS5, RPS6, RPS7, RPS8, RPSA, RRAS, RRAS2, SHC1, SOS1, SOS2, SREBF1, TRIB3, UBA52, WARS1, XIAP
